Paper: PMC4802969
Gene lists read by software from the paper's tables and supplementary files (Rummagene). Names were converted to human gene symbols, whatever the organism studied; row order is not kept.

Column: v1.xml-Table_1-Gene
Genes (6): LEP, NR0B1, FGFR1, KISS1R, LEPR, NR5A1
